Paper: PMC10354489
Gene lists read by software from the paper's tables and supplementary files (Rummagene). Names were converted to human gene symbols, whatever the organism studied; row order is not kept.

Column: rsif.2023.0192.pdf-4-PGI
Genes (7): FBXO3, RPE, RPIA, SDHD, TKT, TKTL1, TPI1
